Paper: PMC7617549
Source: Rummagene, which extracts columns of genes from supplementary tables. Genes are given as human symbols even where the study used another organism, and not in the table's order.

Column: EMS204243-supplement-Supplementary_Table_1.xlsx-Suppl_Table2a-Gene_Name
Genes (50): DNMT1 JAK3 ELANE DDX41 KMT2C BCR IL7R U2AF1 SF3B1 WAS KAT6A BRCA2 CHEK2 SMC1A ANKRD26 CRLF2 EED KDM6A GJB3 BRINP3 ATM DNM2 ABL1 TERT SAXO2 KRAS ASXL2 CREBBP BRCA1 EP300 STAT3 TAL1 CBL ASXL1 IKZF1 MPL SETBP1 CUX1 SH2B3 HNRNPK FAM47A NPAT DNMT3A CTCF RUNX1 LRRC4 SRSF2 FIP1L1 TET2 NOTCH1

Column: EMS204243-supplement-Supplementary_Table_1.xlsx-Suppl_Table2b-Gene_Name
Genes (64): SF3A1 DNMT3A PDGFRA KMT2A KMT2C TERT FIP1L1 NBN MSH6 NOTCH1 NPAT KLHL6 PRPF40B BCOR SF3B1 IKZF1 EGFR GJB3 BRCA1 ETV6 U2AF2 SETBP1 DDX41 KCNK13 CREBBP LIAT1 XPO1 BRCA2 MAP2K1 BLM NSD1 KDM6A BCR ELANE EED WRN TP53 NTRK3 PRPF8 CEBPA PML LUC7L2 CBL MYD88 STAT3 ATM SMC3 TET2 TAL1 FAM47A ASXL1 PRAMEF2 CSF3R CHEK2 GNAS CUX1 FBXW7 KIT DNMT1 RELN PRF1 ATRX RAD21 JAK3

Column: EMS204243-supplement-Supplementary_Table_1.xlsx-Suppl_Table15b-Ensembl_ID
Genes (45): SELP ITGAX CD200 CD163 CD5 FCGR1A CD34 ITGA2B FCGR3A CD83 CD44 FCER1A CD3D CD22 IL2RA CD33 CD2 NCAM1 ITGAM SDC1 CD8A IL3RA SELL GYPA CD7 ANPEP CD14 TNFRSF8 MME CLEC4C ITGA6 CD38 ITGA4 CD19 CD1C ADGRG1 PTPRC THBD NRP1 KIT TFRC CD4 THY1 HLA-DRA CD69

Column: EMS204243-supplement-Supplementary_Table_1.xlsx-Suppl_Table15b-Gene_Name
Genes (43): KIT CD7 FCGR3A THBD FCGR1A ITGA6 TFRC ANPEP CD69 CLEC4C CD5 NCAM1 FGFR4 HLA-DRA FCER1A ITGAX CD22 CD14 PTPRC GYPA IL3RA SDC1 CD1C CD200 CD44 SELP ITGA4 CD8A IL2RA CD83 CD2 CD19 CD3D SELL ITGA2B NRP1 CD38 ITGAM CD33 ADGRG1 CD163 CD4 THY1
